Gene lists read by software from the paper's tables and supplementary files (Rummagene). Names were converted to human gene symbols, whatever the organism studied; row order is not kept.

Genes (5): COL17A1 COL1A1 COL3A1 COL5A1 COL7A1
Column: 41419_2024_Article_7004.nxml-Table_1-hostgene

Genes (6): FOXO3 PTEN SOCS1 STAT3 TLR8 TRAF3
Column: 41419_2024_Article_7004.nxml-Table_3-miR-29a-3p_target_gene

Paper: PMC11349895
